Paper: PMC2966395 (part 1 of 2)
Gene lists read by software from the paper's tables and supplementary files (Rummagene). Names were converted to human gene symbols, whatever the organism studied; row order is not kept.

Column: pone.0013703.s004.xls-Supp_Table_4-Unnamed_1
Caption: (P17) compared to AFiPSC lines (approximately P20). From a list of 116 senescence-associated genes (**Table S4**)  Senescence-associated genes. List of 116 senescence-associated genes derived from the Gene Ontology database [35], including those described by Vaziri et al. [45]. These genes served as input for the differential gene expression analysis between AFCs (P17) and the group of all AFiPSC lines.(0.04 MB XLS)  Click here for additional data file
Genes (113): ACD AKT1 ATM ATR BCL2 BLM BRCA1 BRCA2 CALR CBX1 CBX5 CBX6 CDKN1A CDKN2A CDT1 CHEK1 CHEK2 CNOT12 DCLRE1C DDIT3 DKC1 DNAJA3 DNMT1 DNMT3B DOT1L EMD ENG EXO1 FANCF FEN1 FOXM1 GADD45A GAR1 GDF15 GMCL1 H2AC20 H2AX H2BC21 HELLS HRAS HSD17B10 IGFBP6 ILK KMT5B KMT5C KRAS LBR LIMS1 LMNA LMNB1 MAD2L2 MAP2K1 MDC1 MDM2 MNT MORC3 MRE11 MSH2 MSH6 MYC NOX4 NPM1 NRAS NUCLEOLIN NUP62 PARP1 PCNA PDCD4 PIN1 PLK1 PML POT1 POU2F1 PRELP PRKCD PRKDC RAD9A RB1 RBL1 RBL2 RFC2 RGN RIF1 RPA1 RPA2 RPA3 SERPINE1 SIRT1 SIRT6 SMG1 SMG6 SNU13 SNURF SOD1 SRF SUV39H1 SUV39H2 SYNE1 TBX2 TBX3 TERF1 TERF2 TERT TINF2 TNKS2 TP53 TP63 TPP1 TRIOBP WRN XPA ZMIZ1 ZNF146

Column: pone.0013703.s005.xls-1a-Unnamed_1
Caption: parental fibroblast line HFF1 (Fibs) (Figure 6A, the entire gene lists are presented in **Table S5**)  Complete gene lists reported in the ESC/FiPSC/Fibs-Venn diagram (Figure 6A). Spreadsheet 1 a–c: Self-renewal signature, 922 genes, (a) GL, (b) DFACha, (c) DFAClu. Spreadsheet 2 a–c: ESC-specific genes, 645 genes, (a) GL, (b) DFACha, (c) DFAClu. Spreadsheet 3 a–c: FiPSC-specific genes, 572 genes, (a) GL, (b) DFACha, (c) DFAClu. Spreadsheet 4 a–b: Housekeeping genes, 6766 genes, (a) GL, (b) DFACha. Spreadsheet 5 a–c: Overlap ESCs and Fibs, 282 genes, (a) GL, (b) DFACha, (c) DFAClu. Spreadsheet 6 a–c: Donor cell memory, 728 genes, (a) GL, (b) DFACha, (c) DFAClu. Spreadsheet 7 a–c: Donor cell-specific genes, 668 genes, (a) GL, (b) DFACha, (c) DFAClu.(6.57 MB XLS)  Click here for additional data file
Genes (827): AAAS AASS ABCB9 ABHD12B ACRV1 ACSBG1 ACTA1 ACTN3 ADAMTS19 ADAMTS9 ADAMTSL2 ADCY1 ADGRV1 ADNP ADORA2A ADRA2C ADSS1 AFAP1L2 AFP AGMAT AHDC1 AIF1L AKAP1 ALDH5A1 ANGPT2 ANKRD16 ANKRD20A1 ANKRD36B ANKRD6 ANO2 ANO8 ANOS1 AP1B1 AP3B2 AP5Z1 APLNR APOA1 APOA2 APOC1 AQP6 ARHGAP28 ARHGAP4 ARHGAP9 ARHGEF16 ARHGEF39 ARK2C ARL9 ARMCX5 ARSG ASCL1 ASF1B ASIC2 ASPHD2 ATAD3B ATF7IP2 ATG16L2 ATP13A2 ATP6V1H ATP9B ATXN2L AXIN1 B3GAT1 B4GALNT4 B4GALT2 BANP BBLN BBS7 BCAS3 BCL11A BCOR BEND4 BEND5 BEX2 BEX5 BICD1 BLM BLZF1 BMP2 BMP7 BSN BST2 C11orf71 C19orf33 C1QL1 C1orf56 CA11 CA14 CA2 CA4 CACNA1E CALY CAMKV CAMTA1 CAND2 CAPN15 CBLN1 CC2D1A CCDC17 CCDC171 CCDC3 CCDC57 CCKBR CCNA1 CCNDBP1 CCNT1 CD200 CD247 CD70 CDC6 CDC7 CDH1 CDH23 CDH3 CDH4 CDIP1 CDK3 CDS1 CEACAM1 CEL CELSR2 CENPE CEP152 CEP72 CGN CHAF1A CHD7 CHGA CHRNA3 CHST13 CHST6 CHTF18 CITED1 CITED4 CKMT1A CLCN2 CLDN1 CLDN15 CLIC6 CLN6 CLN8 CLPSL2 CLSTN3 CLTRN CMTM8 CNIH3 CNMD CNNM4 CNTNAP2 COBL COL22A1 COL23A1 COL27A1 COL9A2 COLGALT2 COP1 COQ8B CORO7 CPAP CPSF6 CRABP1 CRTC1 CRYM CSPG5 CSRNP3 CST1 CST9 CTNNBIP1 CTSH CTSV CXADR CXXC4 CYFIP2 CYP27B1 CYP2J2 CYP2S1 CYP4X1 CYTL1 DACT2 DCTN3 DDR1 DEPDC1B DHODH DLK1 DLL3 DNAJC11 DNAJC12 DNASE1L1 DNMT3B DOCK9 DPF1 DPH7 DPPA4 DRAXIN DRC11 DRD4 DSCC1 DSG2 DTNB DUS1L DUSP16 DUSP4 DUSP6 DVL1 DYNC1I1 DYSF DZANK1 EAF2 ECEL1 EFNB1 EIF6 ELAPOR2 ELMO3 ELMOD3 EME1 ENPP1 ENTREP1 EOMES EPHA1 EPHA2 EPHA3 EPHB1 EPHB2 EPS15L1 ERC2 ERGIC1 ETNK2 ETV3 ETV4 F11R F12 F2RL1 FAAH FABP7 FAM110D FAM184A FAM219A FAM43B FARSB FAXC FBN3 FBP1 FBXL16 FBXO15 FCHO1 FERMT1 FGD5 FGD6 FNBP1L FOLH1 FOLR1 FRAT1 FRZB FURIN FUT6 FXR1 FZD3 FZD5 FZD8 GAD1 GADD45G GAL GAL3ST3 GALNT18 GALNT3 GAP43 GATM GBX2 GDF3 GGT1 GGT7 GIT1 GLB1 GLDC GMIP GNA14 GNB3 GNB4 GNG4 GNG7 GPC2 GPC3 GPC4 GPM6A GPM6B GPR3 GPRC5B GPX3 GRIK5 GRM8 GRPR GSTT1 GTPBP10 GZF1 HAND1 HAPLN4 HASPIN HBQ1 HELB HERC5 HESX1 HEY1 HEY2 HMGXB4 HOMER2 HOOK1 HOXD1 HOXD3 HPGD HS3ST1 HSD17B14 HTR1E ICAM2 IDH3G IFT140 IGDCC3 IGHMBP2 IGSF1 IGSF21 IGSF3 IL1RAPL1 INAVA ING3 INKA2 INSM1 IQGAP2 IRF7 ISLR2 ITLN2 JPH1 JPH3 JUP KANK4 KBTBD8 KCNF1 KCNG2 KCNK12 KCNMB1 KCNN3 KCNQ2 KDR KIAA0408 KIF1A KIF23 KIF4A KIF5C KLF12 KLF15 KLHL23 KLHL26 KLHL4 KLRG2 KNL1 KRT8 L1TD1 LAG3 LAIR1 LAMC3 LAMP5 LCP1 LDLRAD3 LEF1 LEFTY1 LEFTY2 LEMD1 LGALSL LHX1 LHX6 LIG3 LIMK2 LIN28A LIN28B LIN9 LINGO1 LINGO2 LIPG LMBR1L LPCAT4 LRATD2 LRP4 LRRN1 LRRN4 LTB4R LYPD1 LZTS1 MACROD1 MAFB MAFF MAL MAL2 MAMDC4 MAP4K4 MAPK15 MAPK8IP1 MARK1 MASTL MATN3 MBOAT2 MCMBP MDK MDN1 MED17 MEGF10 MERTK MESP1 METTL2A MFHAS1 MFNG MIIP MISP MKI67 MMP15 MOB3B MPND MPP2 MPP3 MRAP2 MSI1 MSI2 MSLN MT1H MTBP MTFP1 MTO1 MUTYH MYADM MYB MYBBP1A MYCN MYH3 MYL7 MYO19 MYO3B MYO5C MYOM2 MYOZ3 MYT1 N4BP3 NAA40 NANOG NAP1L3 NDRG4 NDUFAF3 NDUFB1 NECAB2 NECAB3 NEFH NEFL NEFM NELFA NELL2 NFRKB NKD1 NKD2 NMNAT2 NMU NOC2L NODAL NOS3 NOXA1 NPAT NPHP4 NPPB NPTX2 NPY NRM NSD1 NSG1 NSUN7 NT5M NUP210 OGDHL ORC1 ORC4 OTX2 PACSIN1 PARD6A PARM1 PARP16 PASK PBX4 PCDH17 PCDH19 PCDH20 PCDHAC1 PCDHB5 PCIF1 PCP4 PCSK1N PDE3B PDE6B PDK3 PDZD4 PEMT PFKFB2 PGAP1 PGBD5 PHAX PHF21B PHKA1 PHLPP1 PICK1 PIGL PIP5KL1 PIPOX PKN3 PKP2 PLA2G3 PLA2G6 PLAAT1 PLAC8L1 PLEKHB1 PLEKHH1 PLLP PLP1 PLS1 PLXDC2 PMEL PNCK PNMA3 PODXL2 POFUT1 POLR1G POLR3G POU2F1 POU5F1 POU5F1B PPARGC1A PPARGC1B PPM1E PPP1R1A PPP1R3F PPP2R2C PRAC1 PRKAG2 PRKCH PRODH PROM1 PROSER2 PRPH PRR11 PRR4 PRR7 PRSS8 PSIP1 PSMD11 PSTK PTCH1 PTCHD1 PTGR2 PTP4A3 PTPN9 PTPRA PTPRD PTPRR PTPRZ1 PYGO2 QTGAL RAB17 RAB25 RAB26 RAD54L RAMP2 RAP1GAP2 RAPGEFL1 RASD2 RASL11B RBM38 RBP1 RCC1 RDM1 RECQL4 RECQL5 REEP1 REEP6 RELL2 RENBP RFC3 RGPD1 RGS16 RHBDL1 RHBDL3 RIMKLB RIMS3 RIPPLY3 RND1 RNF175 RNF19B RPP25 RPRD2 RPRM RPRML RPS23 RPS6KL1 RRAGD RRP9 RTN1 RTN4R SALL1 SALL4 SAMD1 SAPCD1 SART3 SCAND3 SCG3 SCGB3A2 SCLY SCML2 SCNN1A SDK1 SDK2 SEMA4A SEMA4D SEMA5B SEPTIN3 SERPINA5 SFRP2 SFTPB SFXN2 SGO1 SH3BP1 SH3GL2 SH3GL3 SHANK3 SHISA2 SIRAL2 SKA3 SLC13A5 SLC15A2 SLC16A9 SLC19A1 SLC25A18 SLC25A21 SLC25A35 SLC27A2 SLC29A1 SLC29A2 SLC2A14 SLC30A3 SLC35F1 SLC37A1 SLC45A3 SLC6A15 SLC7A3 SLC8A2 SLC9A8 SLCO2A1 SLCO4A1 SLFN13 SMG6 SMN1 SMN2 SMO SMOX SNN SNORC SNTG2 SORL1 SOSTDC1 SOX15 SOX2 SOX21 SOX8 SPAG5 SPATA6 SPATS1 SPINK1 SPIRE2 SPOCK2 SPON1 SPTBN2 SRGAP3 SRSF12 SSTR2 ST3GAL6 ST8SIA2 ST8SIA5 STK33 STRA6 STRC SURF2 SUSD3 SV2A SYK SYN2 SYNDIG1 SYNE2 SYT1 SYT13 SYT4 SYT6 SYTL1 SZT2 TAB1 TACC3 TAGLN3 TAOK1 TBC1D24 TBCD TBL3 TCEAL2 TCF7L1 TCN2 TDRP TEPSIN TET1 TFAP4 TFF3 THBS4 TIAM1 TICRR TIMP4 TLE2 TLE3 TLNRD1 TM4SF18 TMC6 TMC7 TMCO6 TMEFF2 TMEM108 TMEM121B TMEM186 TMEM31 TMEM59L TMEM74B TMEM88 TMEM8B TMT1B TMTC4 TNFRSF10A TNFRSF10C TNFRSF6B TNFSF15 TNMD TOE1 TPRN TRAF2 TRAIP TRDMT1 TRIM17 TRIM35 TRIM36 TRIM41 TRIM52 TRIM9 TSC22D4 TSPAN14 TSPAN33 TSPAN7 TSPOAP1 TTLL4 TTR TTYH1 TTYH2 TUBGCP6 TXLNG TXNL4A UBAP2 UCK1 UCP2 UGT3A2 UHRF1 ULK3 UMPS UNC13B UNC79 USP19 USP21 USP42 USP44 USP45 UTF1 VAC14 VANGL2 VAV2 VCPKMT VCX3B VENTX VGF VPS16 VWF WAS WDR62 WHRN WWC1 XRCC3 YPEL1 ZBTB39 ZBTB46 ZC3H18 ZCCHC12 ZDHHC11 ZIC2 ZIC3 ZIC4 ZKSCAN3 ZMYND8 ZNF101 ZNF165 ZNF202 ZNF205 ZNF254 ZNF296 ZNF300 ZNF311 ZNF33A ZNF397 ZNF408 ZNF414 ZNF417 ZNF418 ZNF423 ZNF483 ZNF502 ZNF507 ZNF510 ZNF513 ZNF625 ZNF644 ZNF660 ZNF76 ZNF763 ZNF77 ZNF91 ZSCAN10 ZSCAN12 ZSCAN2

Column: pone.0013703.s005.xls-2a-Unnamed_1
Genes (587): A2ML1 AADAT ABCD1 ABCG1 ABHD11 ACAP1 ACHE ACSM3 ACVR2B ADAMTS20 ADAMTS7 ADCY5 ADD2 ADGRE2 ADGRG2 ADGRG5 ADPRHL1 AGFG2 AHSP AKAP14 AKAP7 ALG10 ALOX5 AMH AMHR2 ANKLE1 ANKRD36 ANO9 AP1M2 ARG2 ARHGEF10L ARPC2 ARRB2 ARSL ART5 ASCL2 ASIC3 ASTN1 ATCAY ATF7IP ATG9A ATP12A ATP6V0A4 ATP8B3 BANF2 BCAN BEST2 BEST4 BFSP1 BHLHE22 BMAL1 BMP4 BMPR1A BRAF C1QTNF12 C1QTNF4 C1orf94 CABLES2 CABP1 CACNA2D2 CACNG6 CACNG7 CALCB CALCR CAMKK2 CAMSAP3 CAPN11 CAPN12 CARMIL2 CBLC CCDC110 CCDC172 CCL26 CCM2L CCNE1 CCR7 CD19 CD1D CD40 CD52 CD72 CD79B CDCA7 CDCP1 CDK16 CDKN2D CDX1 CDX2 CDX4 CEBPA CENPU CER1 CERS4 CES2 CES3 CHRD CHST4 CHST8 CHST9 CIB2 CKMT1B CKMT2 CLC CLCNKB CLDN10 CLDN19 CLDN3 CLDN6 CLDN9 CLN8 CLTCL1 CNTN6 CNTNAP3 COL2A1 COMMD6 CRB3 CRLF1 CRYBA4 CRYGD CSF2RA CSMD1 CTCFL CTDSPL2 CUZD1 DAZAP1 DCK DDX11 DDX25 DDX6 DEF6 DHDH DHX57 DIO3 DKK4 DKKL1 DLG2 DMPK DMRTA1 DNAJC16 DNM1 DPEP3 DPPA2 DPPA5 DSC2 DYRK1A EBI3 EDIL3 EGFL7 EHMT1 ELF3 EMILIN3 ENHO ENOX2 ENSA ENTPD1 EPHA8 EPHX3 ESPN ESS2 EXPH5 FABP6 FAM110A FAM222A FBXO2 FBXW11 FERMT3 FGF11 FGF12 FGF13 FGF17 FGF18 FGF19 FGF8 FGFBP1 FGFBP3 FNTA FOXA1 FOXA3 FOXD3 FOXK2 FOXP4 FTCD FUT2 FXYD7 G6PD GABRA5 GABRB3 GAL3ST1 GALNT17 GALR2 GAST GATA4 GCNT2 GDPD2 GJA4 GJC1 GLI4 GLS2 GNAL GOLT1A GPR107 GPR160 GPR63 GPR83 GPRIN2 GPSM3 GPX2 GRB7 GRHL2 GRID2 GRM2 GRM4 GRP GSC GSTZ1 GTF2A1 GYG2 HAP1 HAS3 HBA2 HBG2 HCN4 HES1 HEYL HID1 HLA-DMB HLA-DOA HLA-DQA1 HLA-DRA HLA-DRB1 HLA-DRB5 HPDL HPN HRC HSD11B2 HSPA12B HTR3A ICA1 IDO1 IFI30 IFRD1 IGF2BP1 IGSF8 IGSF9 IL23A IL2RB IRS4 IRX1 IRX4 ITGB2 ITGB4 JAG2 KANK3 KATNAL2 KCNA5 KCNE5 KCNJ4 KCNK17 KCNK5 KCNRG KCTD8 KDF1 KDM4C KEL KIAA1958 KIF17 KIF25 KIRREL2 KISS1R KLHL17 KLKB1 KREMEN2 KRTCAP3 KRTDAP LAD1 LAMC2 LARGE2 LCN15 LFNG LGALS12 LLGL2 LMLN LMNTD2 LMO3 LPAR3 LPAR4 LRAT LRFN5 LRP2 LRP8 LRRC3B LRRTM1 LSR LY6G6D MAGEA4 MAP2K6 MAP3K9 MAP4K1 MARVELD3 MAST1 MAZ MBTD1 MCM8 MCM9 MEGF8 MEIS3 MFAP2 MFSD2A MIER2 MIXL1 MLXIPL MMP9 MOB4 MOBP MOCS3 MREG MUSTN1 MYO18A MYO3A MYOZ1 MYRFL NAALAD2 NACC1 NAV2 NEK4 NFATC2IP NFYA NGB NIPAL1 NKIRAS2 NLRP12 NLRP2 NLRP7 NMRK2 NNAT NOL9 NOP9 NOVA1 NPTX1 NR5A2 NR6A1 NRROS NRTN NUF2 OLFM2 OR52A1 OTUB2 OVOL2 P2RX2 P2RY1 P4HA1 PABPC5 PAK6 PANK1 PAQR6 PATJ PCDH1 PCDHA11 PCDHA3 PCSK9 PDE4C PDGFB PDPR PFKL PGBD2 PHACTR1 PIGA PILRA PILRB PKMYT1 PLA2G10 PLA2G2A PLA2G7 PLAAT5 PLAC1 PLCB2 PLEKHG6 PLEKHH2 PML PODXL POLL POU3F1 PPFIA4 PPP1R12C PPP1R16B PRAME PRDM14 PRDX2 PRG2 PROK2 PROM2 PROSER1 PRRG2 PRRG4 PRSS1 PRSS16 PRSS2 PSMA1 PTPN6 PTPRN PTPRS PVALB RAB11FIP4 RAB12 RAB15 RAB20 RAB3C RAPGEF3 RASA2 RASEF RASGRP2 RASIP1 RASL10A RBAK RBP7 RBPJ RDH16 REPS2 RESF1 REST RET RFC5 RIMKLA RIMS4 RIOK3 RIT2 RNASE1 RNF125 RNF34 RPH3AL RPS6KA5 RTKN RYR1 S1PR5 SACK1E SAMD3 SCN4A SELENOV SEMA3F SEMA4C SEMA6C SF1 SFN SFTPD SH2D1A SH2D3A SH3RF2 SHF SIGLEC12 SIX3 SLC17A9 SLC19A3 SLC22A17 SLC25A34 SLC26A11 SLC29A3 SLC38A12 SLC38A5 SLC41A3 SLC49A3 SLC51A SLC52A3 SLC6A16 SLC7A10 SLC9A7 SLCO4C1 SLITRK4 SMC1A SMPDL3B SMYD5 SOCS4 SORBS3 SOX17 SOX18 SOX3 SP6 SP8 SPAG4 SPINK2 SPINT1 SPN SPPL2B SRARP SREBF2 SREK1IP1 SRI SRY SSH1 SST ST14 STARD3 STX2 STXBP2 SUPT20H SYNGR3 SYT14 SYT17 SYT7 SYTL3 TAC3 TAFA4 TARDBP TBC1D17 TBC1D5 TBX6 TBXT TCEA2 TCERG1 TCERG1L TCF7 TERT TESC TESK2 TESMIN TFCP2L1 TGFBRAP1 TGIF1 THEM4 TJP3 TMEM125 TMEM37 TMEM40 TMEM52 TMEM74 TMEM89 TMEM92 TMPRSS2 TMPRSS7 TMSB4Y TNFRSF13C TNIK TNNC1 TNNC2 TNNT1 TONSL TP53I11 TPM3 TRIM6 TRIM71 TSC2 TSPAN18 TXNDC16 UBE2D3 UFL1 UGT3A1 ULK1 UNC5A UNC5D UNG USH1G USP2 VANGL1 VAV3 VCX VRTN VSNL1 WDR72 WDR81 WFDC2 WFIKKN1 WIPF3 WNT3A WWOX YBX2 ZBTB8A ZDHHC19 ZFP42 ZKSCAN7 ZNF189 ZNF200 ZNF280B ZNF385B ZNF396 ZNF425 ZNF431 ZNF519 ZNF530 ZNF560 ZNF574 ZNF579 ZNF597 ZNF646 ZNF670 ZNF695 ZSCAN26 ZSCAN31 ZWINT

Column: pone.0013703.s005.xls-3a-Unnamed_1
Genes (508): A2M ABCA13 ABCA3 ABCC8 ABCD4 ABCG4 ABI1 ABLIM2 ABTB2 ACSS1 ACTR3B ADAT2 ADGRB2 ADGRB3 AFF2 AGAP4 AGT AKAP3 AKT1S1 ALB ALDH3A1 ALDOB ALG12 ALG8 ALK AMER2 ANKRD1 ANKRD13B ANKRD40CL APC2 APCS APLP1 APOBEC3H ARC ART3 ASB9 ASRGL1 ATP1A2 BACH2 BCHE BCL6 BCLAF3 BCORL1 BMP6 BRF1 BUB1B C1QTNF1 C1QTNF6 C1orf162 C20orf141 C6orf15 CA13 CACNG3 CADM4 CALB1 CALCRL CAPN3 CAPN9 CAPS CATSPER2 CBFA2T2 CCDC125 CCDC33 CCNB1IP1 CCZ1B CD69 CDH24 CDO1 CDYL2 CELF3 CEND1 CENPQ CEP57 CEP83 CES1 CFAP91 CFHR2 CHAC1 CHD5 CHGB CHI3L2 CHRNA1 CHRNA6 CHRNA9 CLDN5 CLEC1A CLXN CNGA3 CNGB1 CNR1 CNTN2 CNTNAP5 CNTROB COL17A1 COLQ CORO1A CORO2B CPE CPLX1 CPNE2 CPNE4 CRAT CSAG3 CTNNA2 CTNND1 CTNND2 CX3CL1 CXCL10 CXCL14 CYRIB DDC DDX31 DDX3X DDX49 DIPK1C DISP2 DLG3 DLK2 DLX1 DLX5 DNAI7 DNER DNHD1 DNM3 DPF3 DPY19L2 DUSP8 ECE1 ECE2 EED EFNA1 ELAVL4 ELMOD1 EMID1 EMSY ENTPD5 EPG5 EPHA10 EPHB3 EPHX2 ERBB4 ERV3-1 ERVW-1 ETFB ETV1 EVA1C EXT2 EYA4 FAIM2 FAM107A FAM181A FANCI FBLN2 FBRS FBXO10 FBXO5 FGD3 FHIT FMNL2 FREM2 FRMPD4 FSD1L GABRE GALNT13 GALNT2 GARNL3 GDAP1 GFAP GGTLC1 GLRA2 GNAO1 GNG3 GOLGA8A GPBP1 GPHB5 GPR12 GRAMD1C GREB1L GRIA2 GRK4 GRM3 GRM7 GSN GUCA1B GUCA1C H2BC18 H3C11 H4C2 HAND2 HCK HCRT HEMK1 HLA-DQB1 HM13 HMGB1 HMX2 HOMER1 HOXA9 HOXB5 HOXB8 HOXD10 HOXD4 HOXD9 HRK HSD17B1 HSPA4L HTR7 HYDIN IFT88 IL11RA IL13RA2 IL19 ILKAP INPP5D IPCEF1 IQGAP3 ITGA7 ITPR1 JMY JPH4 KAT7 KCND2 KCNH8 KCNJ14 KCNJ16 KCNK1 KCNT2 KDM2B KIAA0319L KIAA1328 KIF21A KIF6 KLHDC8A KLHL13 KPNA2 KRT9 LAMP3 LCN2 LEP LHCGR LHX2 LIFR LIM2 LINGO4 LIPE LIPF LMO2 LONRF2 LPL LRP1B LRP5 LRRC20 LRRC31 LRRCC1 LRRN3 LRRTM2 LY6H MAN2A2 MAP1LC3C MAP2 MAP3K14 MAP7D2 MAPK10 MAPK4 MATCAP2 MEOX2 MEST MFF MIB1 MINAR1 MMP10 MMP24 MMP25 MROH8 MTERF4 MTMR2 MUC16 MYH7 MYO1A MYO5B MYOM1 NALF2 NCAN NDP NDUFAF4 NELL1 NEUROG2 NF1 NFKBIE NGEF NKAIN4 NKX2-5 NKX6-2 NLGN3 NLK NMNAT3 NOL4 NOS1AP NOSTRIN NPAS3 NPPA NR3C2 NSG2 NT5DC3 NTRK2 NTRK3 NTSR1 NUDCD2 NUFIP1 NUP50 NUS1 NXPH1 OLIG2 OPRK1 OR2W3 OTP OTUD5 PAK3 PAK5 PAPLN PAPOLG PARP6 PAX2 PCDH8 PCSK1 PDE6G PDK1 PDK4 PDLIM3 PDLIM4 PDP1 PEX10 PFN2 PHF7 PI16 PIK3AP1 PITPNM2 PKIA PKNOX2 PLA2G4A PLCD4 PLCH1 PLCH2 PLCXD3 PLEKHA7 PLPPR5 PM20D2 PMS1 POLR1B POMZP3 POU3F2 POU4F1 PPP1R14C PPP1R17 PPP1R9A PPP2R2B PPP2R3A PRB1 PRRT1 PSD2 PTH2R PTHLH PTPN3 PTPRB PTPRO QRFPR R3HDM1 RAB36 RAET1L RAPGEF1 RAPGEF4 RAPSN RARB RASSF1 RBBP4 RBBP6 REEP2 RFX3 RFX7 RGR RGS20 RGS6 RGS7 RHPN1 RIC3 RIMBP2 RIPPLY2 RNASE10 RPE65 RTL5 RUMY1 RUNDC3A RYR3 S100P SAMD11 SASS6 SCG2 SCGN SCN4B SCRG1 SEPTIN6 SEZ6 SFRP5 SH2D3C SHC4 SHD SIK2 SLC10A4 SLC16A14 SLC17A6 SLC17A8 SLC18A1 SLC22A3 SLC25A27 SLC35D4 SLC5A8 SLC7A9 SLC9A4 SLIT1 SLX4IP SMAD5 SNAP91 SNRNP48 SNRPE SNTG1 SNX10 SORBS2 SORCS1 SORCS2 SORD SPARCL1 SPEM2 SPINK5 ST6GALNAC5 ST7L STAR STK32A STK38L STMN4 SULT4A1 SULT6B1 SYNPR SYP TACC2 TAF5L TAF7L TARS2 TEKT2 TF TH THEMIS TIAM2 TIGD6 TLR4 TMEM100 TMEM106B TMEM107 TMEM129 TMEM201 TMEM25 TMOD4 TNFRSF9 TNFSF9 TOP1 TOX3 TPD52L1 TRIM51 TRMT10A TRMT2A TSPAN13 TSPAN15 TTC21A TTC7B TXNL4B UBD UBE2G2 USP1 VAX2 VCL VIP VWC2 VXN WDR35 WDR5B WFDC10B WNK2 WNT7B ZBTB16 ZC3H8 ZDHHC15 ZFP2 ZFP69B ZIC1 ZMYND11 ZMYND12 ZNF318 ZNF326 ZNF346 ZNF37A ZNF432 ZNF442 ZNF467 ZNF551 ZNF641 ZNF680 ZNF691 ZNF718 ZNF75D

Column: pone.0013703.s005.xls-5a-Unnamed_1
Genes (267): ABHD12 ABT1 ACADS ACOT8 ACSL4 ACSS2 ACVR1B ADAR ADARB1 ADGRL1 AKAP12 AKIP1 AKIRIN1 AMPH AOX1 AP3M1 APBB2 APOOL ARFGAP1 ARFIP1 ARHGAP22 ARHGAP24 ARHGEF5 ARPC4 ASB5 ASPHD1 ATE1 ATP7B B3GALT4 BACE2 BCL9L BRCA1 BSG BTD BTN2A1 BTRC C22orf15 CAV2 CBR3 CD2AP CDA CDC50B CELSR1 CEP170 CHTF8 CINP CLDN20 CLEC11A CNN1 CNN2 CROCC CST6 CTBP2 CXCL12 CYGB DHX58 DIP2A DKK3 DOCK2 DSCAM ECM1 EFNA4 EGLN1 ELF2 EML1 EPHB6 EPM2A ERBIN ERLIN1 ESPNL F10 FBXL12 FBXO17 FIBCD1 FKBPL FLAD1 FN1 FOXO4 FXN FXYD1 GADD45B GALE GBGT1 GEM GGA1 GIPC1 GJC1 GLDN GOLT1B GOSR2 GPR176 GSR GSTM4 GSTT2 GTF2I GUCA1A GULP1 HCLS1 HDAC5 HERC3 HLA-DMA HLA-DPA1 HLA-G HSD3B7 HSPA1L HUS1B HYI IFIT3 IFT88 IL15 IL20RB IL6 INO80 INSIG1 ITGB1 ITPKC KATNAL1 KAZALD1 KCNN2 KCNS1 KCTD2 KHDRBS3 KLF4 KLF8 KY LAT LATS2 LAYN LMO7 LRRC15 LTBR MACF1 MAP2K7 MARCHF2 MDM4 METTL27 MFSD12 MGARP MGLL MLPH MPG MRGPRF MSMO1 MT1M MTRR MVK MX2 MYC MYL9 NAA16 NAB2 NAP1L1 NAPG NASP NBPF3 NCKIPSD NDUFAF5 NEXN NFE2 NID1 NR1D2 NUDT18 ODF2L OLFML2B OPLAH OR2A1 P4HA2 PAIP1 PAIP2 PAMR1 PANX2 PDCL PDGFA PIGN PIK3CB PIP4K2B PJA1 PLAC9 PLAUR PLEKHO2 PLPP2 PLPP3 PLPP7 PPIL3 PPL PPP1R13L PRKAR1A PRPF6 PRSS35 PRXL2C PSMD4 RAB33A RAB3B RAC2 RASL12 RASSF2 RBPMS RCN3 RER1 RHOT1 RMP64 RNF144B RNF19A ROR2 RPL10L RTN2 RTN3 RUNX1T1 S1PR3 SDC1 SENP5 SERINC3 SFPQ SH3BGR SIAH1 SIPA1 SIRT4 SLC1A1 SLC2A12 SLC35H1 SLC50A1 SLC6A6 SLC9A5 SLC9A9 SMARCC2 SMARCD1 SMIM3 SMPD1 SNCA SNX15 SOCS1 SOD2 SP5 SPATC1L SPR SPSB1 STAU1 STEEP1 SULT2B1 TAF1 TAF6 TEAD4 TM6SF2 TMEM207 TMEM45A TRPV2 UBE2A UNC119 UPK1A USF2 USP26 USP53 USP9X UVSSA VASP WASHC2C WNT16 YWHAZ ZBTB3 ZFP91 ZHX1 ZNF136 ZNF398 ZNF526 ZNF654 ZNF701 ZSWIM3

Column: pone.0013703.s005.xls-6a-Unnamed_1
Genes (671): AASDHPPT ABCA5 ABCC3 ABCC4 ABHD14B ABHD17B ABHD5 ABL2 ACTR3 ADAM33 ADAMTS5 ADAMTS6 ADAMTSL4 ADCY7 ADCY9 ADIRF AIPL1 AKTIP ALDH1A1 ALDOA ALPK1 AMMECR1 ANAPC16 ANGPT1 ANKRD34A AOPEP AP5M1 APH1A APOLD1 ARFGEF1 ARFRP1 ARHGAP20 ARID2 ARMC8 ARMCX1 ARSA ARSJ ASAH1 ASB8 ASTE1 ASTN2 ATAD1 ATG2B ATOH8 ATOSA ATP11B ATP6V1B1 ATP7A ATP8B4 ATXN1 AVEN AZI2 B4GALT1 BAALC BBS10 BCKDHB BEST1 BLVRB BMERB1 BMP1 BOC BTG3 BTN3A2 BTN3A3 C1GALT1 C1QTNF5 C21orf91 C3orf62 CA12 CA5B CALB2 CALCOCO1 CALCOCO2 CAPN2 CAT CAVIN2 CBLN3 CBX4 CCDC191 CCDC43 CCDC80 CCM2 CCNG2 CCNH CCNT2 CCPG1 CCT6B CD1C CD68 CDHR2 CDKN1B CEP290 CFAP300 CFB CFLAR CH25H CHD6 CHML CHPT1 CKAP2 CLEC4A CLIP4 CLK1 CLK4 CLRN1 CLTC CMPK1 CNNM1 CNRIP1 COG3 COG5 COL16A1 COL8A1 COMT COX15 COX7A1 CPLANE2 CPNE8 CPT1A CPZ CRELD1 CROT CRYAB CRYL1 CSDC2 CSPG4 CSTPP1 CTHRC1 CTSC CTU1 CUTA CXCL8 CYB5R4 CYP51A1 DAAM1 DAAM2 DBR1 DCAF6 DCLK2 DCPH1 DCTN1 DDHD2 DEAF1 DEPTOR DIPK1A DISP1 DNAH1 DNAJC4 DOCK10 DPP4 DPY19L4 DSEL DTD2 EBF1 EBF3 ECHDC1 ECM2 EDN1 EGR2 EGR3 EIF1AY EIF2S1 EIF3C ELMO2 ELP1 ERGIC2 ERLIN2 ERMAP ETS1 EZH1 F3 FAHD2A FAM114A2 FAM135A FAM199X FAM204A FAM8A1 FBLN5 FBXO11 FBXO30 FBXO38 FBXO6 FBXW8 FCHO2 FCRLB FGF9 FGFR1OP2 FILIP1L FKBP9 FMN2 FMO4 FSIP1 FZD1 FZD6 GABARAP GAL3ST2 GGH GHR GLIPR1 GLRB GLS GLT8D1 GLUL GNA13 GNAT1 GOLGA4 GOLGA6B GOLGB1 GON7 GOPC GORAB GPKOW GPR161 GRK5 GSDMA GSKIP GTF2IRD1 GUCY1B1 H2AZ2 HDAC4 HDAC7 HDAC8 HECA HERC4 HEXA HMBOX1 HNRNPLL HOOK3 HOXA10 HOXA5 HOXB1 HOXC6 HRAS HSD17B11 HSPA13 HTR2B ICA1L IER3IP1 IER5L IFI16 IFI27L2 IFI44 IFIH1 IFIT2 IFT74 IMPACT ING4 INHBB INPP4B INTS2 INTS7 INTS8 INVS IP6K1 IQCC IRAK2 IRX5 ISCA1 ITPRID2 JAK2 JHY JRKL KBTBD3 KBTBD7 KCNIP3 KCNJ2 KCNJ8 KIAA0753 KLF9 KLHL2 KLHL27 KRCC1 KRT7 L3HYPDH LACTB LAMB1 LBR LCAT LCOR LDAF1 LGALS3 LHFPL6 LIN7B LMCD1 LNX2 LONP2 LOXL1 LOXL4 LRRC2 LRRC51 LRRC56 LRRC57 LSM5 LY96 LYSMD1 MAFA MAML2 MAMLD1 MANBAL MAP3K2 MAP3K8 MAP6 MAPK11 MARCHF4 MBNL1 MBNL2 MBOAT2 MBTPS2 MCTS1 ME1 ME3 MED1 MED13L MED23 METTL15 MFAP5 MGA MID2 MINPP1 MISO1 MKX MLKL MLX MMP14 MNAT1 MOB3A MORN4 MPHOSPH6 MRAS MRC2 MRPL1 MRPL30 MRPS12 MSC MSRB3 MTCH2 MTMR6 MUC1 MXI1 MYO10 NAA50 NABP1 NAV3 NBPF1 NBPF14 NCKAP5 NCOA1 NCOA3 NDRG1 NDUFC2 NDUFV3 NFIA NFIL3 NGF NLGN4Y NLRC5 NME2 NME5 NMT2 NNMT NOAZFP NOL8 NR3C1 NRCAM NSUN3 NT5E NTF3 NTN4 NTNG1 NUCKS1 NUDCD1 NUPR1 NXPE3 OLFML1 OSBPL3 OSMR OSR1 OXTR PAG1 PAPPA PAPSS1 PATE2 PBXIP1 PCDHB9 PCDHGC3 PDCD10 PDE1A PDE1C PDE8B PDGFC PDGFRA PEG10 PES1 PFDN4 PGM5 PHF20L1 PHF23 PHLDA2 PHLDB2 PIBF1 PICALM PIGF PIGH PIGM PIGZ PLCB4 PLEKHA5 PLEKHA6 PLEKHH3 PLGLB1 PLPPR4 PLSCR4 POC1B POLR3F POPDC3 POSTN PPP1R12A PPP1R3C PPP2CB PPP2R3B PPP3CA PRADC1 PRAF2 PRDM1 PRIM2 PRKCE PRKCI PRKD1 PRPF18 PRSS23 PRTFDC1 PSD3 PSMB8 PSMD10 PSORS1C1 PSRC1 PSTPIP2 PTGDS PTGS1 PTGS2 PTK6 PTPN13 PURA PXK PXN QNG1 RAB18 RAB33B RABGGTA RABL2A RAD21 RAP1GDS1 RARA RARRES1 RASSF4 RAX2 RBM7 REPS1 RFX2 RGS4 RHOB RIN1 RIN2 RNASEL RNF213 RNF217 RNPC3 RO60 RPS4Y2 RPS6KA2 RPS6KA3 RPS6KC1 RRM2B RRN3 RSAD1 RSBN1L SACS SAMD14 SAMD4A SAMD9 SARM1 SBDS SBNO2 SCARA3 SCCPDH SCMH1 SCUBE2 SDC2 SDCCAG8 SEC63 SEL1L SEMA5A SEMA7A SERF1A SERPINA3 SERPINF1 SETDB2 SGCB SGCG SGIP1 SH3YL1 SHLD2 SHOC2 SIPA1L3 SIRPA SLBP SLC12A2 SLC12A8 SLC16A6 SLC1A4 SLC24A1 SLC36A1 SLC38A6 SLC39A6 SLC40A1 SLC67A1 SLC7A11 SLK SMC2 SMG8 SMIM29 SNRNP200 SNX24 SNX7 SP100 SP110 SPACA9 SPATA7 SPMAP2 SPOCD1 SPRYD7 SRPK2 SRR SRSF11 SS18 SSR3 STAG2 STAM2 STING1 STK10 STOML1 STON1 STX5 SULF2 SUSD6 SYPL1 SYT15 SYTL4 TACSTD2 TADA2A TAF13 TAF1D TAF9 TATDN1 TBC1D9 TBX15 TBX19 TCAIM TCEA3 TCEAL9 TCF12 TCIM TDRD3 TFPI TGFB1I1 TGFB3 TGFBR2 THAP1 THSD4 THUMPD3 TICAM1 TIMM8A TIMM8B TIMP3 TLE5 TMBIM1 TMEM117 TMEM171 TMEM53 TMT1A TMX4 TNFAIP3 TNFRSF10D TNFRSF11B TOGARAM1 TOM1L2 TOR1AIP2 TOX TP53INP1 TPP2 TRAPPC6B TREX1 TRIM4 TRIM47 TRIM56 TRIM7 TRMT10B TRPC6 TRUB2 TSHZ1 TSHZ2 TSPYL5 TTC7A TUSC3 TXNDC15 TXNDC9 TXNL1 UAP1 UBA6 UBA7 UBE4A UBXN10 UFM1 ULBP1 UNC5C USE1 USP15 USP47 USP8 VCAM1 VEGFB VEGFC VPS11 VPS26A VRK2 VTI1B VWA8 WARS2 WDR97 WIPF2 WNK4 WNT5A WSB2 YIPF2 YY1 ZBTB20 ZBTB47 ZCRB1 ZCWPW1 ZDHHC9 ZEB1 ZEB2 ZFHX4 ZFP3 ZFY ZFYVE1 ZHX3 ZMIZ2 ZNF155 ZNF226 ZNF230 ZNF248 ZNF266 ZNF280D ZNF333 ZNF404 ZNF433 ZNF438 ZNF439 ZNF471 ZNF473 ZNF521 ZNF536 ZNF559 ZNF566 ZNF606 ZNF608 ZNF684 ZNF74 ZNF75A ZNF805

Column: pone.0013703.s005.xls-7a-Unnamed_1
Genes (614): ABCA6 ABCC1 ABCC5 ABCC9 ABHD2 ABI3BP ABLIM3 ABR ACAP2 ACMSD ACOT1 ACOX1 ACSL1 ACTRT3 ACVRL1 ADAM12 ADAMTS2 ADAMTSL5 ADCY2 ADCY4 ADD1 ADGRA2 ADGRG6 ADH1A ADH1B ADRA1B ADRA2A ADRB2 AFAP1 AFMID AGTR1 AHR AJUBA AKAP4 AKR1A1 AKT1 AKT3 ALAS1 ANKRD29 ANO4 ANPEP AP4M1 AP4S1 APBB1IP APOL2 ARF1 ARL15 ARL4D ARMC9 ARMCX3 ARRDC4 ARSB ASB6 ASCC3 ASL ATF1 ATP6V1G2 ATP8B1 ATP8B2 BAG4 BAIAP2 BAX BDKRB1 BDKRB2 BDNF BHMT2 BLOC1S2 BNC1 BNIP3L BPGM BRWD1 BST1 BTN2A2 C10orf88 C19orf12 C1S C3orf18 C6orf120 C8orf48 CABCOCO1 CACNA1B CACNA1C CACNA2D3 CALD1 CALHM2 CALHM5 CALN1 CAMK2D CASP7 CBLN2 CCDC68 CCDC8 CCN5 CD109 CD14 CD163L1 CD164 CD300LG CD59 CD7 CDC42EP1 CDH13 CDH15 CDH18 CDKL1 CDKN2A CELA1 CEMIP CFD CFL2 CLEC2B CLEC3B CLIC3 CLOCK CMTM4 CMYA5 CNOT7 CNTN3 COL15A1 COL24A1 COL5A3 COL8A2 COLEC12 COMP COPZ2 CORIN CPA3 CPA4 CPEB1 CPN2 CREB3 CSGALNACT2 CSMD2 CSNK1G1 CSTF1 CTF1 CTTNBP2NL CYFIP1 CYP26B1 CYP2U1 DAPK2 DCN DDR2 DDX42 DEDD DEFB131A DENND2D DENND4A DEPDC7 DEPP1 DIXDC1 DKK1 DNAJB4 DOCK5 DOK5 DPT DPYD DRC7 DTX3L DYNLRB2 DYNLT5 DZIP1L EDNRA EEIG1 EGFL6 EHD2 EHD3 ELANE EMILIN1 EMX2 ENG ENTPD7 ENTR1 ERCC8 ETHE1 EXOC4 FAM20A FAP FAS FBLIM1 FBN1 FBXL17 FBXL7 FBXO4 FCRLA FGF1 FGF5 FGFR3 FHIP2B FKBP7 FLT3LG FMO3 FMOD FNDC1 FNDC3A FOLR3 FOXD2 FOXF1 FOXF2 FOXL2 FRA10AC1 FSTL3 FTSJ1 FZR1 GABARAPL2 GAL3ST4 GALNT5 GAMT GAS1 GATA2 GBP1 GBP2 GDF5 GFRA1 GID4 GINM1 GLUD2 GMPR GOLGA7 GPBP1L1 GPR68 GPRC5A GREM1 GREM2 GRIA1 GRIN3B GSG1 GSTM3 GSTM5 GZMH H1-2 H2BC21 H4C14 HCFC2 HCST HDAC11 HECW2 HHEX HIC1 HIPK3 HNMT HOXA11 HOXA13 HOXC10 HOXC11 HOXC9 HSD17B2 HSPB2 HSPB3 HSPB6 HSPB7 HSPB8 HSPG2 ICOSLG IFI44L IFIT5 IL11 IL12A IL15RA IL1B IL1R1 IL6ST IL7R INCA1 IQCN IRAG1 IRAK1BP1 IRAK3 ISLR ITGA1 ITGA11 ITGA4 ITGA6 JAZF1 JDP2 JOSD2 JPH2 KAT5 KCMF1 KCNIP3 KCNK2 KCNMA1 KCNS2 KCTD18 KIF1C KIF26B KISS1 KITLG KPNA5 KRT17 KRT23 KRT34 KRTAP1-1 KRTAP1-3 LAMA4 LBH LCA5 LCE2A LCTL LIMS2 LIN37 LMAN1 LMOD1 LPCAT2 LRP1 LRRC32 LTN1 LUM LURAP1L MAFG MAN1A2 MAP3K12 MAP3K7CL MAPKAPK2 MASP1 MATN2 MAX MCAT MCFD2 MEF2A MELTF MEN1 METRNL METTL6 MGAT2 MICALL2 MKKS MKNK1 MME MMP1 MMP19 MMP3 MOCS2 MON1A MORF4L1 MPIG6B MPLKIP MR1 MRPL19 MXRA8 MYH4 MYLK NAALADL1 NAPEPLD NAT1 NCAM2 NEDD4 NEDD9 NEK11 NEK7 NF2 NFAT5 NFATC4 NFKBIB NID2 NINJ2 NIPA2 NIPBL NKX3-1 NMNAT1 NMRK1 NPAS2 NPTN NQO1 NR2F2 NUMBL NXT2 OGFRL1 OLFM4 OLR1 OMD OR2A5 OSBPL2 OSR2 OXSM P2RX7 P2RY6 PAFAH1B2 PALM PARP10 PARP9 PCBP4 PCDHGB4 PCDHGB6 PCGF5 PDCD1LG2 PDE5A PDE7B PDE8A PDK2 PDZRN3 PENK PERP PEX11A PGBD3 PHC3 PHETA2 PHTF2 PIP5K1A PITX2 PKIG PLA2R1 PLAC8 PLAG1 PLD1 PLD3 PLEKHF2 PLP2 PLPP4 PNPLA8 PODN POP4 PPP1R3D PPP4R4 PRDM8 PRRX1 PRSS3 PSEN1 PSG4 PSG5 PSG6 PSG9 PSMB9 PSME1 PTGER1 PTGER2 PTGER4 PTGFR PTPN14 PTPN21 PTX3 QKI QSER1 RAB23 RAB30 RAB7B RABGEF1 RAC1 RALGPS2 RANBP9 RAP1A RAP1B RASGRP3 RASL11A RBL1 RBM3 RCAN3 RCCD1 RECK REEP3 RHOJ RIGI RLF RNF149 RNF8 ROCK1 RPP38 RPSA RSRP1 RTL8B RTP4 RUFY1 RUNX1 RUSC2 S100A2 S100A3 SAMD9L SBSN SCIN SCP2 SCRN3 SEC24D SEMA3C SEPSECS SEPTIN7 SERPINB2 SERPINB7 SGCD SGMS1 SGPP1 SH3BP2 SH3KBP1 SHBG SIL1 SIPA1L1 SIT1 SLC10A7 SLC13A3 SLC16A4 SLC16A7 SLC22A4 SLC23A1 SLC25A20 SLC25A51 SLC26A2 SLC30A5 SLC33A1 SLC35D1 SLC39A8 SLC41A2 SLC46A2 SLC6A9 SLF1 SLFN11 SLIT3 SMARCA1 SMARCD3 SNAPIN SNRPD2 SNW1 SNX12 SNX21 SOAT1 SOS2 SPON2 SQOR SRGN SRPX2 SSPN STARD5 STAT4 STBD1 STK16 STK17A STX16 STX18 STXBP6 SUOX SYNC SYNE3 SYNRG SYPL2 SYTL2 TAPBPL TBC1D10A TBCCD1 TBX18 TBX2 TBX3 TCEAL1 TCF21 TCIRG1 TENT5C TEX29 TFPI2 TGM2 THBS3 TIMM17A TINCR TM4SF20 TMCO4 TMEM119 TMEM154 TMEM204 TMEM217 TMEM26 TMEM263 TMEM52B TMEM87B TNFSF12 TNFSF4 TNNT2 TNS1 TOX4 TP53TG3 TRAF3IP2 TRAPPC10 TRHDE TRIM16 TRIM23 TRIM38 TRIM69 TRIOBP TRNAU1AP TSLIG1 TSPAN10 TSPYL2 TTC33 TTLL7 TULP4 TUT7 TWF1 UBL4B UBN1 UBQLN3 UCN2 UEVLD UFD1 ULK2 UQCRB VAMP4 VGLL3 VIT VSIG1 VSIR VSTM4 WASF1 WFDC1 WHAMM WIPF1 WNT2 WNT2B WWC2 XAF1 XRN1 YTHDC1 ZBTB38 ZBTB41 ZDHHC16 ZFPM2 ZNF112 ZNF2 ZNF322 ZNHIT3
